Paper: PMC4935915
Source: Rummagene, which extracts columns of genes from supplementary tables. Genes are given as human symbols even where the study used another organism, and not in the table's order.

Column: MI2016-9476020.nxml--Item
Genes (8): IFNA1 IL13 IL17A IL1B IL4 IL6 LIF TNF
